Paper: PMC12884768
Source: Rummagene, which extracts columns of genes from supplementary tables. Genes are given as human symbols even where the study used another organism, and not in the table's order.

Column: ADVS-13-e18807-s002.xlsx-Figure_10-Figure_10a
Genes (5): TUBB3 VEGFA PECAM1 IL10 CD86
